Paper: PMC8829429
Source: Rummagene, which extracts columns of genes from supplementary tables. Genes are given as human symbols even where the study used another organism, and not in the table's order.

Column: fpls-12-827797.nxml--Names
Caption: to screen TZ1 interacting proteins and 10 fragments were identified to interact with TZ1 (**Table 1**)  Yeast two hybrid (Y2H) screen for Transition zone1 (TZ1) interacting proteinsNTF2UnknownunknownRPC4ENO2DOT1ACO1NAC001PFD4GSDA
Genes (6): POLR3D ACO1 ENO2 NUTF2 DOT1L PFDN4
